Paper: PMC6962646 (part 13 of 15)
Source: Rummagene, which extracts columns of genes from supplementary tables. Genes are given as human symbols even where the study used another organism, and not in the table's order.

Column: mmc2.xlsx-StemCell_Genesets_2018-Unnamed_701
Caption: (Figure S6C). Direct, pairwise comparison of gene set enrichment analysis (Schwarzer et al., 2017) (**Table S3**)  Table S3. Gene Sets for Gene Set Enrichment Analysis
Genes (5): CLASP2, HOXD9, NKX2-2, PARP9, TGFA

Column: mmc2.xlsx-StemCell_Genesets_2018-Unnamed_703
Caption: (Figure S6C). Direct, pairwise comparison of gene set enrichment analysis (Schwarzer et al., 2017) (**Table S3**)  Table S3. Gene Sets for Gene Set Enrichment Analysis
Genes (5): ABTB2, GRIK3, PTGDR, RAPGEF4, TICRR

Column: mmc2.xlsx-StemCell_Genesets_2018-Unnamed_705
Caption: (Figure S6C). Direct, pairwise comparison of gene set enrichment analysis (Schwarzer et al., 2017) (**Table S3**)  Table S3. Gene Sets for Gene Set Enrichment Analysis
Genes (5): ACTR1A, BHLHE41, IRX5, PDE8A, ZNF302

Column: mmc2.xlsx-StemCell_Genesets_2018-Unnamed_706
Caption: (Figure S6C). Direct, pairwise comparison of gene set enrichment analysis (Schwarzer et al., 2017) (**Table S3**)  Table S3. Gene Sets for Gene Set Enrichment Analysis
Genes (5): ADRA1A, FFAR4, IFIH1, NPM2, SCNN1G

Column: mmc2.xlsx-StemCell_Genesets_2018-Unnamed_707
Caption: (Figure S6C). Direct, pairwise comparison of gene set enrichment analysis (Schwarzer et al., 2017) (**Table S3**)  Table S3. Gene Sets for Gene Set Enrichment Analysis
Genes (5): GIMAP5, PIK3CB, PRAC1, PRKCB, ZNF365

Column: mmc2.xlsx-StemCell_Genesets_2018-Unnamed_708
Caption: (Figure S6C). Direct, pairwise comparison of gene set enrichment analysis (Schwarzer et al., 2017) (**Table S3**)  Table S3. Gene Sets for Gene Set Enrichment Analysis
Genes (5): CBLN4, MAP6, MMP3, SSTR2, SYPL1

Column: mmc2.xlsx-StemCell_Genesets_2018-Unnamed_709
Caption: (Figure S6C). Direct, pairwise comparison of gene set enrichment analysis (Schwarzer et al., 2017) (**Table S3**)  Table S3. Gene Sets for Gene Set Enrichment Analysis
Genes (5): H2AC16, LHFPL3, MLNR, PHTF1, SLC40A1

Column: mmc2.xlsx-StemCell_Genesets_2018-Unnamed_710
Caption: (Figure S6C). Direct, pairwise comparison of gene set enrichment analysis (Schwarzer et al., 2017) (**Table S3**)  Table S3. Gene Sets for Gene Set Enrichment Analysis
Genes (5): CKAP2L, IFNB1, KCNMA1, PRSS12, TBX5

Column: mmc2.xlsx-StemCell_Genesets_2018-Unnamed_711
Caption: (Figure S6C). Direct, pairwise comparison of gene set enrichment analysis (Schwarzer et al., 2017) (**Table S3**)  Table S3. Gene Sets for Gene Set Enrichment Analysis
Genes (5): ATF5, ERICH5, KLK4, LTBP2, RTKN2

Column: mmc2.xlsx-StemCell_Genesets_2018-Unnamed_712
Caption: (Figure S6C). Direct, pairwise comparison of gene set enrichment analysis (Schwarzer et al., 2017) (**Table S3**)  Table S3. Gene Sets for Gene Set Enrichment Analysis
Genes (5): BARHL2, IL17RA, KCNB1, NDRG1, ZGRF1

Column: mmc2.xlsx-StemCell_Genesets_2018-Unnamed_713
Caption: (Figure S6C). Direct, pairwise comparison of gene set enrichment analysis (Schwarzer et al., 2017) (**Table S3**)  Table S3. Gene Sets for Gene Set Enrichment Analysis
Genes (5): GNA14, HES7, LHX4, NEXN, TFRC

Column: mmc2.xlsx-StemCell_Genesets_2018-Unnamed_714
Caption: (Figure S6C). Direct, pairwise comparison of gene set enrichment analysis (Schwarzer et al., 2017) (**Table S3**)  Table S3. Gene Sets for Gene Set Enrichment Analysis
Genes (5): FAM43B, KCNQ1, ST8SIA4, STIL, ZIC4

Column: mmc2.xlsx-StemCell_Genesets_2018-Unnamed_715
Caption: (Figure S6C). Direct, pairwise comparison of gene set enrichment analysis (Schwarzer et al., 2017) (**Table S3**)  Table S3. Gene Sets for Gene Set Enrichment Analysis
Genes (5): CDH11, HHEX, OTX1, PTGES, WSCD1

Column: mmc2.xlsx-StemCell_Genesets_2018-Unnamed_716
Caption: (Figure S6C). Direct, pairwise comparison of gene set enrichment analysis (Schwarzer et al., 2017) (**Table S3**)  Table S3. Gene Sets for Gene Set Enrichment Analysis
Genes (5): CITED1, FGF11, PDE10A, PTPN18, ZHX1

Column: mmc2.xlsx-StemCell_Genesets_2018-Unnamed_717
Caption: (Figure S6C). Direct, pairwise comparison of gene set enrichment analysis (Schwarzer et al., 2017) (**Table S3**)  Table S3. Gene Sets for Gene Set Enrichment Analysis
Genes (5): ABHD17C, CYP2A6, EPS8, GFRA1, RCN2

Column: mmc2.xlsx-StemCell_Genesets_2018-Unnamed_718
Caption: (Figure S6C). Direct, pairwise comparison of gene set enrichment analysis (Schwarzer et al., 2017) (**Table S3**)  Table S3. Gene Sets for Gene Set Enrichment Analysis
Genes (5): FBLN5, LCORL, SCD5, SLC25A36, SOX7

Column: mmc2.xlsx-StemCell_Genesets_2018-Unnamed_719
Caption: (Figure S6C). Direct, pairwise comparison of gene set enrichment analysis (Schwarzer et al., 2017) (**Table S3**)  Table S3. Gene Sets for Gene Set Enrichment Analysis
Genes (5): AQP5, ARHGAP21, NKX6-2, PTGER3, RAD54B

Column: mmc2.xlsx-StemCell_Genesets_2018-Unnamed_721
Caption: (Figure S6C). Direct, pairwise comparison of gene set enrichment analysis (Schwarzer et al., 2017) (**Table S3**)  Table S3. Gene Sets for Gene Set Enrichment Analysis
Genes (5): APBB1IP, ARHGEF10, FLT3, HLA-C, NKAIN2

Column: mmc2.xlsx-StemCell_Genesets_2018-Unnamed_723
Caption: (Figure S6C). Direct, pairwise comparison of gene set enrichment analysis (Schwarzer et al., 2017) (**Table S3**)  Table S3. Gene Sets for Gene Set Enrichment Analysis
Genes (5): B4GALT5, C17orf100, CMSS1, MT1A, TRH

Column: mmc2.xlsx-StemCell_Genesets_2018-Unnamed_724
Caption: (Figure S6C). Direct, pairwise comparison of gene set enrichment analysis (Schwarzer et al., 2017) (**Table S3**)  Table S3. Gene Sets for Gene Set Enrichment Analysis
Genes (5): CMAS, FNDC1, MIMS1, NR2E1, NRP1

Column: mmc2.xlsx-StemCell_Genesets_2018-Unnamed_725
Caption: (Figure S6C). Direct, pairwise comparison of gene set enrichment analysis (Schwarzer et al., 2017) (**Table S3**)  Table S3. Gene Sets for Gene Set Enrichment Analysis
Genes (5): COBLL1, FOXD2, GATA6, KNL1, PMP22

Column: mmc2.xlsx-StemCell_Genesets_2018-Unnamed_726
Caption: (Figure S6C). Direct, pairwise comparison of gene set enrichment analysis (Schwarzer et al., 2017) (**Table S3**)  Table S3. Gene Sets for Gene Set Enrichment Analysis
Genes (5): DHH, ELAVL3, MFSD6, REV3L, SOX3

Column: mmc2.xlsx-StemCell_Genesets_2018-Unnamed_727
Caption: (Figure S6C). Direct, pairwise comparison of gene set enrichment analysis (Schwarzer et al., 2017) (**Table S3**)  Table S3. Gene Sets for Gene Set Enrichment Analysis
Genes (5): GJA1, HHAT, ST8SIA1, TBC1D31, TNFSF9

Column: mmc2.xlsx-StemCell_Genesets_2018-Unnamed_728
Caption: (Figure S6C). Direct, pairwise comparison of gene set enrichment analysis (Schwarzer et al., 2017) (**Table S3**)  Table S3. Gene Sets for Gene Set Enrichment Analysis
Genes (5): BACH1, C11orf87, CACNG3, KCTD3, POLR2G

Column: mmc2.xlsx-StemCell_Genesets_2018-Unnamed_729
Caption: (Figure S6C). Direct, pairwise comparison of gene set enrichment analysis (Schwarzer et al., 2017) (**Table S3**)  Table S3. Gene Sets for Gene Set Enrichment Analysis
Genes (5): RAC1, SDC2, TMEM45A, TMOD2, YRDC

Column: mmc2.xlsx-StemCell_Genesets_2018-Unnamed_731
Caption: (Figure S6C). Direct, pairwise comparison of gene set enrichment analysis (Schwarzer et al., 2017) (**Table S3**)  Table S3. Gene Sets for Gene Set Enrichment Analysis
Genes (5): CLSTN2, DYNLT1, HMX2, TYMS, USH1G

Column: mmc2.xlsx-StemCell_Genesets_2018-Unnamed_732
Caption: (Figure S6C). Direct, pairwise comparison of gene set enrichment analysis (Schwarzer et al., 2017) (**Table S3**)  Table S3. Gene Sets for Gene Set Enrichment Analysis
Genes (5): ATAD3B, FRMPD1, LMO1, MT1E, SLC66A3

Column: mmc2.xlsx-StemCell_Genesets_2018-Unnamed_733
Caption: (Figure S6C). Direct, pairwise comparison of gene set enrichment analysis (Schwarzer et al., 2017) (**Table S3**)  Table S3. Gene Sets for Gene Set Enrichment Analysis
Genes (5): ARID5B, PHF3, PPM1B, SRD5A1, TSLP

Column: mmc2.xlsx-StemCell_Genesets_2018-Unnamed_734
Caption: (Figure S6C). Direct, pairwise comparison of gene set enrichment analysis (Schwarzer et al., 2017) (**Table S3**)  Table S3. Gene Sets for Gene Set Enrichment Analysis
Genes (5): EBF1, IL6ST, ISL1, MTIF3, OLIG3

Column: mmc2.xlsx-StemCell_Genesets_2018-Unnamed_735
Caption: (Figure S6C). Direct, pairwise comparison of gene set enrichment analysis (Schwarzer et al., 2017) (**Table S3**)  Table S3. Gene Sets for Gene Set Enrichment Analysis
Genes (5): CSTF3, F2R, HMGCS1, HSPA1A, HSPA1L

Column: mmc2.xlsx-StemCell_Genesets_2018-Unnamed_737
Caption: (Figure S6C). Direct, pairwise comparison of gene set enrichment analysis (Schwarzer et al., 2017) (**Table S3**)  Table S3. Gene Sets for Gene Set Enrichment Analysis
Genes (5): ACADL, CH25H, FMN2, NEFL, PCDH18

Column: mmc2.xlsx-StemCell_Genesets_2018-Unnamed_738
Caption: (Figure S6C). Direct, pairwise comparison of gene set enrichment analysis (Schwarzer et al., 2017) (**Table S3**)  Table S3. Gene Sets for Gene Set Enrichment Analysis
Genes (5): BAG2, FIGLA, LBX1, MICAL2, SORCS3

Column: mmc2.xlsx-StemCell_Genesets_2018-Unnamed_739
Caption: (Figure S6C). Direct, pairwise comparison of gene set enrichment analysis (Schwarzer et al., 2017) (**Table S3**)  Table S3. Gene Sets for Gene Set Enrichment Analysis
Genes (5): HES2, PHYHIPL, PITX1, POFUT2, SGPP1

Column: mmc2.xlsx-StemCell_Genesets_2018-Unnamed_740
Caption: (Figure S6C). Direct, pairwise comparison of gene set enrichment analysis (Schwarzer et al., 2017) (**Table S3**)  Table S3. Gene Sets for Gene Set Enrichment Analysis
Genes (5): ARHGAP20, CRABP1, POC1A, RGS20, TMED10

Column: mmc2.xlsx-StemCell_Genesets_2018-Unnamed_741
Caption: (Figure S6C). Direct, pairwise comparison of gene set enrichment analysis (Schwarzer et al., 2017) (**Table S3**)  Table S3. Gene Sets for Gene Set Enrichment Analysis
Genes (5): EN1, KCNC4, KIF14, PTHLH, TMEM140

Column: mmc2.xlsx-StemCell_Genesets_2018-Unnamed_742
Caption: (Figure S6C). Direct, pairwise comparison of gene set enrichment analysis (Schwarzer et al., 2017) (**Table S3**)  Table S3. Gene Sets for Gene Set Enrichment Analysis
Genes (5): DEAF1, IGFBP3, SRSF8, STK32B, TUBA4B

Column: mmc2.xlsx-StemCell_Genesets_2018-Unnamed_743
Caption: (Figure S6C). Direct, pairwise comparison of gene set enrichment analysis (Schwarzer et al., 2017) (**Table S3**)  Table S3. Gene Sets for Gene Set Enrichment Analysis
Genes (5): CYP2J2, GABRB2, MT1X, NHS, ORMDL2

Column: mmc2.xlsx-StemCell_Genesets_2018-Unnamed_744
Caption: (Figure S6C). Direct, pairwise comparison of gene set enrichment analysis (Schwarzer et al., 2017) (**Table S3**)  Table S3. Gene Sets for Gene Set Enrichment Analysis
Genes (5): BARHL1, FUT1, IGFBP1, PLCB1, PLOD2

Column: mmc2.xlsx-StemCell_Genesets_2018-Unnamed_745
Caption: (Figure S6C). Direct, pairwise comparison of gene set enrichment analysis (Schwarzer et al., 2017) (**Table S3**)  Table S3. Gene Sets for Gene Set Enrichment Analysis
Genes (5): AP2B1, FOXJ1, GSDME, PLXNA2, USP18

Column: mmc2.xlsx-StemCell_Genesets_2018-Unnamed_746
Caption: (Figure S6C). Direct, pairwise comparison of gene set enrichment analysis (Schwarzer et al., 2017) (**Table S3**)  Table S3. Gene Sets for Gene Set Enrichment Analysis
Genes (5): EN1, EN2, LAMP5, PITPNC1, PLEKHA4

Column: mmc2.xlsx-StemCell_Genesets_2018-Unnamed_747
Caption: (Figure S6C). Direct, pairwise comparison of gene set enrichment analysis (Schwarzer et al., 2017) (**Table S3**)  Table S3. Gene Sets for Gene Set Enrichment Analysis
Genes (5): ABHD6, FCHO1, ICAM5, NKAIN2, STK39

Column: mmc2.xlsx-StemCell_Genesets_2018-Unnamed_748
Caption: (Figure S6C). Direct, pairwise comparison of gene set enrichment analysis (Schwarzer et al., 2017) (**Table S3**)  Table S3. Gene Sets for Gene Set Enrichment Analysis
Genes (5): CCT4, CREB5, CRHBP, RIPOR1, SNTB1

Column: mmc2.xlsx-StemCell_Genesets_2018-Unnamed_749
Caption: (Figure S6C). Direct, pairwise comparison of gene set enrichment analysis (Schwarzer et al., 2017) (**Table S3**)  Table S3. Gene Sets for Gene Set Enrichment Analysis
Genes (5): ESX1, IRF6, LGR5, RELN, YIPF4

Column: mmc2.xlsx-StemCell_Genesets_2018-Unnamed_750
Caption: (Figure S6C). Direct, pairwise comparison of gene set enrichment analysis (Schwarzer et al., 2017) (**Table S3**)  Table S3. Gene Sets for Gene Set Enrichment Analysis
Genes (5): APBB1IP, COX18, CR2, MAL, STK17A

Column: mmc2.xlsx-StemCell_Genesets_2018-Unnamed_751
Caption: (Figure S6C). Direct, pairwise comparison of gene set enrichment analysis (Schwarzer et al., 2017) (**Table S3**)  Table S3. Gene Sets for Gene Set Enrichment Analysis
Genes (5): ANXA5, DPP6, METRNL, OTOP3, UBR7

Column: mmc2.xlsx-StemCell_Genesets_2018-Unnamed_752
Caption: (Figure S6C). Direct, pairwise comparison of gene set enrichment analysis (Schwarzer et al., 2017) (**Table S3**)  Table S3. Gene Sets for Gene Set Enrichment Analysis
Genes (5): DCLK1, ESAM, NEXMIF, SOAT1, TACC3

Column: mmc2.xlsx-StemCell_Genesets_2018-Unnamed_753
Caption: (Figure S6C). Direct, pairwise comparison of gene set enrichment analysis (Schwarzer et al., 2017) (**Table S3**)  Table S3. Gene Sets for Gene Set Enrichment Analysis
Genes (5): CDK2AP2, DLL4, LHX3, RP2, TBCB

Column: mmc2.xlsx-StemCell_Genesets_2018-Unnamed_754
Caption: (Figure S6C). Direct, pairwise comparison of gene set enrichment analysis (Schwarzer et al., 2017) (**Table S3**)  Table S3. Gene Sets for Gene Set Enrichment Analysis
Genes (5): CLEC14A, EIF4E3, PODXL, SERTAD2, SLC30A10

Column: mmc2.xlsx-StemCell_Genesets_2018-Unnamed_755
Caption: (Figure S6C). Direct, pairwise comparison of gene set enrichment analysis (Schwarzer et al., 2017) (**Table S3**)  Table S3. Gene Sets for Gene Set Enrichment Analysis
Genes (5): BMP8A, BRI3, DDIAS, NTNG2, RARA

Column: mmc2.xlsx-StemCell_Genesets_2018-Unnamed_756
Caption: (Figure S6C). Direct, pairwise comparison of gene set enrichment analysis (Schwarzer et al., 2017) (**Table S3**)  Table S3. Gene Sets for Gene Set Enrichment Analysis
Genes (5): ARL5C, BLM, HOXB6, NGB, STK40

Column: mmc2.xlsx-StemCell_Genesets_2018-Unnamed_757
Caption: (Figure S6C). Direct, pairwise comparison of gene set enrichment analysis (Schwarzer et al., 2017) (**Table S3**)  Table S3. Gene Sets for Gene Set Enrichment Analysis
Genes (5): ADAMTS5, HLA-E, KCNC4, KCNK13, SLC13A5

Column: mmc2.xlsx-StemCell_Genesets_2018-Unnamed_758
Caption: (Figure S6C). Direct, pairwise comparison of gene set enrichment analysis (Schwarzer et al., 2017) (**Table S3**)  Table S3. Gene Sets for Gene Set Enrichment Analysis
Genes (5): DNER, GPKOW, INSM2, RAB8B, TWIST1

Column: mmc2.xlsx-StemCell_Genesets_2018-Unnamed_759
Caption: (Figure S6C). Direct, pairwise comparison of gene set enrichment analysis (Schwarzer et al., 2017) (**Table S3**)  Table S3. Gene Sets for Gene Set Enrichment Analysis
Genes (5): ATP6V1A, BRD8, FEZ1, KLF14, MAP3K3

Column: mmc2.xlsx-StemCell_Genesets_2018-Unnamed_761
Caption: (Figure S6C). Direct, pairwise comparison of gene set enrichment analysis (Schwarzer et al., 2017) (**Table S3**)  Table S3. Gene Sets for Gene Set Enrichment Analysis
Genes (5): DHRS7B, PGR, PUDP, SOX8, ST8SIA2

Column: mmc2.xlsx-StemCell_Genesets_2018-Unnamed_765
Caption: (Figure S6C). Direct, pairwise comparison of gene set enrichment analysis (Schwarzer et al., 2017) (**Table S3**)  Table S3. Gene Sets for Gene Set Enrichment Analysis
Genes (5): ADAMTS15, GALNT1, KCNA3, NPTX2, RIMBP3B

Column: mmc2.xlsx-StemCell_Genesets_2018-Unnamed_766
Caption: (Figure S6C). Direct, pairwise comparison of gene set enrichment analysis (Schwarzer et al., 2017) (**Table S3**)  Table S3. Gene Sets for Gene Set Enrichment Analysis
Genes (5): HOXC8, KCNV1, NIM1K, SLC16A7, SMN1

Column: mmc2.xlsx-StemCell_Genesets_2018-Unnamed_767
Caption: (Figure S6C). Direct, pairwise comparison of gene set enrichment analysis (Schwarzer et al., 2017) (**Table S3**)  Table S3. Gene Sets for Gene Set Enrichment Analysis
Genes (5): EPHB3, POP5, SYT12, TDRD7, TMEM164

Column: mmc2.xlsx-StemCell_Genesets_2018-Unnamed_768
Caption: (Figure S6C). Direct, pairwise comparison of gene set enrichment analysis (Schwarzer et al., 2017) (**Table S3**)  Table S3. Gene Sets for Gene Set Enrichment Analysis
Genes (5): ASCL1, BEAN1, GKAP1, OLIG2, SLC29A1

Column: mmc2.xlsx-StemCell_Genesets_2018-Unnamed_769
Caption: (Figure S6C). Direct, pairwise comparison of gene set enrichment analysis (Schwarzer et al., 2017) (**Table S3**)  Table S3. Gene Sets for Gene Set Enrichment Analysis
Genes (5): CDK5R2, EIF4EBP2, KCNH1, RAB6C, ZCCHC2

Column: mmc2.xlsx-StemCell_Genesets_2018-Unnamed_770
Caption: (Figure S6C). Direct, pairwise comparison of gene set enrichment analysis (Schwarzer et al., 2017) (**Table S3**)  Table S3. Gene Sets for Gene Set Enrichment Analysis
Genes (5): ABCB7, ATOH8, C1orf122, CDC42SE1, TPPP3

Column: mmc2.xlsx-StemCell_Genesets_2018-Unnamed_771
Caption: (Figure S6C). Direct, pairwise comparison of gene set enrichment analysis (Schwarzer et al., 2017) (**Table S3**)  Table S3. Gene Sets for Gene Set Enrichment Analysis
Genes (5): HAUS5, MSX1, NPPC, PTGR3, SAMHD1

Column: mmc2.xlsx-StemCell_Genesets_2018-Unnamed_772
Caption: (Figure S6C). Direct, pairwise comparison of gene set enrichment analysis (Schwarzer et al., 2017) (**Table S3**)  Table S3. Gene Sets for Gene Set Enrichment Analysis
Genes (5): FOXD2, H4C12, RPRML, TCEANC2, TSPAN3

Column: mmc2.xlsx-StemCell_Genesets_2018-Unnamed_773
Caption: (Figure S6C). Direct, pairwise comparison of gene set enrichment analysis (Schwarzer et al., 2017) (**Table S3**)  Table S3. Gene Sets for Gene Set Enrichment Analysis
Genes (5): GALR2, KCNK17, MYADM, PITX2, TCF19

Column: mmc2.xlsx-StemCell_Genesets_2018-Unnamed_774
Caption: (Figure S6C). Direct, pairwise comparison of gene set enrichment analysis (Schwarzer et al., 2017) (**Table S3**)  Table S3. Gene Sets for Gene Set Enrichment Analysis
Genes (5): IRF5, PLPPR1, RND3, SCTR, TBX3

Column: mmc2.xlsx-StemCell_Genesets_2018-Unnamed_775
Caption: (Figure S6C). Direct, pairwise comparison of gene set enrichment analysis (Schwarzer et al., 2017) (**Table S3**)  Table S3. Gene Sets for Gene Set Enrichment Analysis
Genes (5): CBR3, CPQ, CTPS2, SLX4IP, TRIM67

Column: mmc2.xlsx-StemCell_Genesets_2018-Unnamed_776
Caption: (Figure S6C). Direct, pairwise comparison of gene set enrichment analysis (Schwarzer et al., 2017) (**Table S3**)  Table S3. Gene Sets for Gene Set Enrichment Analysis
Genes (5): CCDC14, DGKG, LAP3, LRP2, SLC26A4

Column: mmc2.xlsx-StemCell_Genesets_2018-Unnamed_778
Caption: (Figure S6C). Direct, pairwise comparison of gene set enrichment analysis (Schwarzer et al., 2017) (**Table S3**)  Table S3. Gene Sets for Gene Set Enrichment Analysis
Genes (5): BAZ1B, CNNM1, CORO1C, EFNA1, PIR

Column: mmc2.xlsx-StemCell_Genesets_2018-Unnamed_780
Caption: (Figure S6C). Direct, pairwise comparison of gene set enrichment analysis (Schwarzer et al., 2017) (**Table S3**)  Table S3. Gene Sets for Gene Set Enrichment Analysis
Genes (5): MAP3K13, NFU1, RSPO3, SLC32A1, TRPC5

Column: mmc2.xlsx-StemCell_Genesets_2018-Unnamed_781
Caption: (Figure S6C). Direct, pairwise comparison of gene set enrichment analysis (Schwarzer et al., 2017) (**Table S3**)  Table S3. Gene Sets for Gene Set Enrichment Analysis
Genes (5): ACYP2, HES5, SIX6, TBC1D1, ZIC1

Column: mmc2.xlsx-StemCell_Genesets_2018-Unnamed_782
Caption: (Figure S6C). Direct, pairwise comparison of gene set enrichment analysis (Schwarzer et al., 2017) (**Table S3**)  Table S3. Gene Sets for Gene Set Enrichment Analysis
Genes (5): DMRT1, IGFBP3, PAIP2B, RAB42, SV2B

Column: mmc2.xlsx-StemCell_Genesets_2018-Unnamed_783
Caption: (Figure S6C). Direct, pairwise comparison of gene set enrichment analysis (Schwarzer et al., 2017) (**Table S3**)  Table S3. Gene Sets for Gene Set Enrichment Analysis
Genes (5): BRINP2, CYTH1, FOXC1, GABRA2, RRM2

Column: mmc2.xlsx-StemCell_Genesets_2018-Unnamed_784
Caption: (Figure S6C). Direct, pairwise comparison of gene set enrichment analysis (Schwarzer et al., 2017) (**Table S3**)  Table S3. Gene Sets for Gene Set Enrichment Analysis
Genes (5): ALYREF, CYB561, HEYL, MOB2, NTRK3

Column: mmc2.xlsx-StemCell_Genesets_2018-Unnamed_785
Caption: (Figure S6C). Direct, pairwise comparison of gene set enrichment analysis (Schwarzer et al., 2017) (**Table S3**)  Table S3. Gene Sets for Gene Set Enrichment Analysis
Genes (5): BCL2, CHN2, PUS7, RFTN1, ZAR1

Column: mmc2.xlsx-StemCell_Genesets_2018-Unnamed_786
Caption: (Figure S6C). Direct, pairwise comparison of gene set enrichment analysis (Schwarzer et al., 2017) (**Table S3**)  Table S3. Gene Sets for Gene Set Enrichment Analysis
Genes (5): CAV2, FLVCR1, MT3, NR1D1, PAX6

Column: mmc2.xlsx-StemCell_Genesets_2018-Unnamed_787
Caption: (Figure S6C). Direct, pairwise comparison of gene set enrichment analysis (Schwarzer et al., 2017) (**Table S3**)  Table S3. Gene Sets for Gene Set Enrichment Analysis
Genes (5): ARHGEF7, CDC42, DLC1, ROBO3, TICAM1

Column: mmc2.xlsx-StemCell_Genesets_2018-Unnamed_788
Caption: (Figure S6C). Direct, pairwise comparison of gene set enrichment analysis (Schwarzer et al., 2017) (**Table S3**)  Table S3. Gene Sets for Gene Set Enrichment Analysis
Genes (5): ARHGAP39, BHMT, FAM171B, GCM2, GRB10

Column: mmc2.xlsx-StemCell_Genesets_2018-Unnamed_789
Caption: (Figure S6C). Direct, pairwise comparison of gene set enrichment analysis (Schwarzer et al., 2017) (**Table S3**)  Table S3. Gene Sets for Gene Set Enrichment Analysis
Genes (5): CSF2, CYP1B1, MEOX2, RBM24, TFDP1

Column: mmc2.xlsx-StemCell_Genesets_2018-Unnamed_790
Caption: (Figure S6C). Direct, pairwise comparison of gene set enrichment analysis (Schwarzer et al., 2017) (**Table S3**)  Table S3. Gene Sets for Gene Set Enrichment Analysis
Genes (5): CRACDL, CYP26B1, FZD6, ST8SIA1, TMEM106B

Column: mmc2.xlsx-StemCell_Genesets_2018-Unnamed_791
Caption: (Figure S6C). Direct, pairwise comparison of gene set enrichment analysis (Schwarzer et al., 2017) (**Table S3**)  Table S3. Gene Sets for Gene Set Enrichment Analysis
Genes (5): CD320, CLEC7A, HES7, IRX5, WRAP73

Column: mmc2.xlsx-StemCell_Genesets_2018-Unnamed_792
Caption: (Figure S6C). Direct, pairwise comparison of gene set enrichment analysis (Schwarzer et al., 2017) (**Table S3**)  Table S3. Gene Sets for Gene Set Enrichment Analysis
Genes (5): DDHD2, EYA2, FBN2, KRR1, NEUROD2

Column: mmc2.xlsx-StemCell_Genesets_2018-Unnamed_793
Caption: (Figure S6C). Direct, pairwise comparison of gene set enrichment analysis (Schwarzer et al., 2017) (**Table S3**)  Table S3. Gene Sets for Gene Set Enrichment Analysis
Genes (5): CNNM1, DAZAP2, EIF4EBP2, HHAT, LHX4

Column: mmc2.xlsx-StemCell_Genesets_2018-Unnamed_795
Caption: (Figure S6C). Direct, pairwise comparison of gene set enrichment analysis (Schwarzer et al., 2017) (**Table S3**)  Table S3. Gene Sets for Gene Set Enrichment Analysis
Genes (5): DEPDC1, KLHL35, NPAS1, TMEM14C, WT1

Column: mmc2.xlsx-StemCell_Genesets_2018-Unnamed_796
Caption: (Figure S6C). Direct, pairwise comparison of gene set enrichment analysis (Schwarzer et al., 2017) (**Table S3**)  Table S3. Gene Sets for Gene Set Enrichment Analysis
Genes (5): CHRDL1, DHH, MSRA, SV2B, TSC1

Column: mmc2.xlsx-StemCell_Genesets_2018-Unnamed_797
Caption: (Figure S6C). Direct, pairwise comparison of gene set enrichment analysis (Schwarzer et al., 2017) (**Table S3**)  Table S3. Gene Sets for Gene Set Enrichment Analysis
Genes (5): DUOXA2, H4C16, KLHDC3, SLC27A2, USP6

Column: mmc2.xlsx-StemCell_Genesets_2018-Unnamed_798
Caption: (Figure S6C). Direct, pairwise comparison of gene set enrichment analysis (Schwarzer et al., 2017) (**Table S3**)  Table S3. Gene Sets for Gene Set Enrichment Analysis
Genes (5): ANXA1, NIBAN1, SASS6, SHROOM1, TBR1

Column: mmc2.xlsx-StemCell_Genesets_2018-Unnamed_799
Caption: (Figure S6C). Direct, pairwise comparison of gene set enrichment analysis (Schwarzer et al., 2017) (**Table S3**)  Table S3. Gene Sets for Gene Set Enrichment Analysis
Genes (5): ADGRG6, EFEMP1, GALNT18, MSC, MYF6

Column: mmc2.xlsx-StemCell_Genesets_2018-Unnamed_800
Caption: (Figure S6C). Direct, pairwise comparison of gene set enrichment analysis (Schwarzer et al., 2017) (**Table S3**)  Table S3. Gene Sets for Gene Set Enrichment Analysis
Genes (5): BDNF, DOCK8, GDF7, H3C4, SMOC2

Column: mmc2.xlsx-StemCell_Genesets_2018-Unnamed_801
Caption: (Figure S6C). Direct, pairwise comparison of gene set enrichment analysis (Schwarzer et al., 2017) (**Table S3**)  Table S3. Gene Sets for Gene Set Enrichment Analysis
Genes (5): CCNK, CD8A, CDC42, IGSF21, NDRG1

Column: mmc2.xlsx-StemCell_Genesets_2018-Unnamed_802
Caption: (Figure S6C). Direct, pairwise comparison of gene set enrichment analysis (Schwarzer et al., 2017) (**Table S3**)  Table S3. Gene Sets for Gene Set Enrichment Analysis
Genes (5): CERKL, CNOT1, MTSS1, SECTM1, SNX21

Column: mmc2.xlsx-StemCell_Genesets_2018-Unnamed_803
Caption: (Figure S6C). Direct, pairwise comparison of gene set enrichment analysis (Schwarzer et al., 2017) (**Table S3**)  Table S3. Gene Sets for Gene Set Enrichment Analysis
Genes (5): ACP7, MESP1, RABEPK, SLC35F3, TRPA1

Column: mmc2.xlsx-StemCell_Genesets_2018-Unnamed_804
Caption: (Figure S6C). Direct, pairwise comparison of gene set enrichment analysis (Schwarzer et al., 2017) (**Table S3**)  Table S3. Gene Sets for Gene Set Enrichment Analysis
Genes (5): FZD1, RAB31, STMN2, TBL1X, WBP1L

Column: mmc2.xlsx-StemCell_Genesets_2018-Unnamed_805
Caption: (Figure S6C). Direct, pairwise comparison of gene set enrichment analysis (Schwarzer et al., 2017) (**Table S3**)  Table S3. Gene Sets for Gene Set Enrichment Analysis
Genes (5): HOXD4, IQGAP3, NINL, PTPRT, TMEM117

Column: mmc2.xlsx-StemCell_Genesets_2018-Unnamed_806
Caption: (Figure S6C). Direct, pairwise comparison of gene set enrichment analysis (Schwarzer et al., 2017) (**Table S3**)  Table S3. Gene Sets for Gene Set Enrichment Analysis
Genes (5): GPR150, MPZL1, POU4F3, SPEF2, TCEAL8

Column: mmc2.xlsx-StemCell_Genesets_2018-Unnamed_807
Caption: (Figure S6C). Direct, pairwise comparison of gene set enrichment analysis (Schwarzer et al., 2017) (**Table S3**)  Table S3. Gene Sets for Gene Set Enrichment Analysis
Genes (5): B2M, BCL2L10, FUT9, NR0B1, XK

Column: mmc2.xlsx-StemCell_Genesets_2018-Unnamed_808
Caption: (Figure S6C). Direct, pairwise comparison of gene set enrichment analysis (Schwarzer et al., 2017) (**Table S3**)  Table S3. Gene Sets for Gene Set Enrichment Analysis
Genes (5): BRI3BP, CRIP1, NOCT, OXCT2, PRELID1

Column: mmc2.xlsx-StemCell_Genesets_2018-Unnamed_809
Caption: (Figure S6C). Direct, pairwise comparison of gene set enrichment analysis (Schwarzer et al., 2017) (**Table S3**)  Table S3. Gene Sets for Gene Set Enrichment Analysis
Genes (5): BMP6, DEPDC1B, DUOX1, SETBP1, TBL1X

Column: mmc2.xlsx-StemCell_Genesets_2018-Unnamed_810
Caption: (Figure S6C). Direct, pairwise comparison of gene set enrichment analysis (Schwarzer et al., 2017) (**Table S3**)  Table S3. Gene Sets for Gene Set Enrichment Analysis
Genes (5): AP1AR, DCC, GRK6, PCDH8, ZIC4

Column: mmc2.xlsx-StemCell_Genesets_2018-Unnamed_811
Caption: (Figure S6C). Direct, pairwise comparison of gene set enrichment analysis (Schwarzer et al., 2017) (**Table S3**)  Table S3. Gene Sets for Gene Set Enrichment Analysis
Genes (5): C2orf15, CA3, DLX1, PANX1, POU3F4

Column: mmc2.xlsx-StemCell_Genesets_2018-Unnamed_812
Caption: (Figure S6C). Direct, pairwise comparison of gene set enrichment analysis (Schwarzer et al., 2017) (**Table S3**)  Table S3. Gene Sets for Gene Set Enrichment Analysis
Genes (5): ACVR1C, FASTKD2, NSD2, RNF128, UNC5C
